Paper: PMC5473469
Source: Rummagene, which extracts columns of genes from supplementary tables. Genes are given as human symbols even where the study used another organism, and not in the table's order.

Column: NIHMS72662-supplement-Supplementary_Table_1.xlsx-Sheet1-gene_symbol
Caption: j. Gene set enrichment analysis (GSEA) of 123 hPGC-specific genes (**Supplementary Table 1**)
Genes (123): NFE2L3, KIT, DDIT4L, LAD1, AWAT2, TLDC2, HENMT1, MYBL2, STARD8, PHLDA3, ESRP1, CIMAP3, ERVW-1, SSUH2, CD38, SCUBE2, PDPN, ASRGL1, CPEB1, CERT1, AKAP12, KIF5A, GABRA3, BCL6B, EFEMP1, STOM, SLC66A3, TENT5B, KLF4, RTN4RL1, SCGB3A2, GPHA2, FAM124B, KLRG2, DND1, GCNT1, PSORS1C2, CACNA2D2, DDX53, FRMD6, TCL1A, ADAMTSL3, TSPAN15, DEPDC7, C1orf115, OSBPL3, UTF1, ACE, KIAA0319, ITGB3, ADTRP, EEIG2, FGFR3, ETV4, IL4R, S100Z, FILIP1, MMP25, FMN2, PPARG, TFCP2L1, ADAMTS8, FAM162B, NGEF, SOX17, CRIP1, SAMHD1, TCL1B, GABRQ, AFAP1L1, CAPN13, NLRP9, RIPK4, ETV5, BSPRY, PCP4L1, PTPRT, APOE, TRIML2, BEND4, ANKDD1B, ADCY1, TAC3, GNA14, NANOG, PCSK1N, NALF2, STON2, SLC43A1, SUSD2, ATP2A3, COL23A1, LMO2, NANOS3, NLRP7, LCP1, CDCA7, RUBCN, LOXHD1, SMAGP, CLDN7, SOX15, PRDM1, CLEC4D, RASD1, RBM24, TFAP2C, MKRN1, MYB, TDRD12, PROM1, CABYR, PIM2, UMODL1, HS3ST4, SPX, UPP1, PKIB, EVX1, KANK4, DNMBP, PLBD1, EPB41L2
